Paper: PMC10362027 (part 1 of 2)
Source: Rummagene, which extracts columns of genes from supplementary tables. Genes are given as human symbols even where the study used another organism, and not in the table's order.

Column: 42003_2023_4956_MOESM8_ESM.xlsx-Fig_1-Unnamed_1; 42003_2023_4956_MOESM8_ESM.xlsx-Fig_1-Unnamed_8
Caption: the graphs presented in the figures and supplementary figures are available in Supplementary Data **6**  Supplementary Data 6
Genes (8): CRX LHX2 PAX6 RAX SIX3 SIX6 SOX2 VSX2

Column: 42003_2023_4956_MOESM8_ESM.xlsx-Supplemental_Fig_4-Unnamed_1
Caption: the graphs presented in the figures and supplementary figures are available in Supplementary Data **6**  Supplementary Data 6
Genes (6): LIN28A NANOG NODAL POU5F1 SOX2 TERT

Column: 42003_2023_4956_MOESM8_ESM.xlsx-Supplemental_Fig_6-Unnamed_1
Caption: the graphs presented in the figures and supplementary figures are available in Supplementary Data **6**  Supplementary Data 6
Genes (5): LHX2 RAX SIX3 SIX6 VSX2

Column: 42003_2023_4956_MOESM8_ESM.xlsx-Supplemental_Fig_7-Unnamed_1
Caption: the graphs presented in the figures and supplementary figures are available in Supplementary Data **6**  Supplementary Data 6
Genes (8): CCND1 CRX PAX6 POU4F1 RAX SIX6 SOX2 VSX2

Column: 42003_2023_4956_MOESM8_ESM.xlsx-Supplemental_Fig_8-Unnamed_1
Caption: the graphs presented in the figures and supplementary figures are available in Supplementary Data **6**  Supplementary Data 6
Genes (12): ATOH7 ATP1A2 BASP1 BMP7 CCND2 FGF19 FOXN4 GADD45A GJA1 IGFBP5 MAP1B SPP1

Column: 42003_2023_4956_MOESM8_ESM.xlsx-Supplemental_Fig_11-Unnamed_1
Caption: the graphs presented in the figures and supplementary figures are available in Supplementary Data **6**  Supplementary Data 6
Genes (6): ARR3 CRX NRL OPN1SW RHO RLBP1

Column: 42003_2023_4956_MOESM6_ESM.xlsx-Supplemental_Table_4b_1153_-Ensembl_ID
Caption: specifically by only one (Fig. 2c). These two groups showed 84.4% (9,619, Supplementary Data **4a**)  Supplementary Data 4
Genes (963): AAMDC ABCB11 ABHD3 ABTB1 ACACB ACBD4 ACER2 ACHE ACOT13 ACSS3 ACTA2 ACTC1 ACTN3 ACTRT3 ADA ADAM19 ADAM33 ADAM8 ADAMTS12 ADAMTS13 ADAMTS6 ADAT2 ADCY5 ADCY7 ADCY9 ADHFE1 ADM2 ADPRM ADRA2B ADRA2C ADSS1 AGAP4 AGT AHNAK AHR AK1 AK4 AKNA ALDH1A1 ALOX5 ALPK3 ALPL ALS2CL AMIGO1 AMIGO2 ANGPTL2 ANK3 ANKDD1A ANKLE1 ANKRD36C ANO5 ANXA1 ANXA11 AOC2 APCDD1L APOBEC3C APOC1 AQP3 AQP5 ARC ARHGAP4 ARHGAP42 ARHGAP44 ARHGDIB ARHGDIG ARHGEF16 ARID5B ARRB1 ART5 ASIC3 ATOSA ATP11A ATP8A1 ATP8B3 ATXN3 AVIL AVPI1 AZU1 B3GAT1 B3GNT7 B3GNT9 B4GALT4 B9D1 BACH2 BAIAP3 BAMBI BBC3 BBS9 BCAR3 BCAS4 BCAT1 BGN BHLHE40 BHMT BIRC7 BMF BMP2 BMP4 BST2 BTBD19 BTN2A2 BTN3A1 BTN3A2 C11orf96 C15orf40 C16orf86 C17orf113 C1QTNF12 C1R C1S C1orf115 C1orf232 C6orf118 CACNG6 CALY CAMK1G CAMK2A CAMKK1 CAPG CAPN12 CAPN6 CAPS CAPS2 CARMIL1 CBFA2T3 CBX7 CCDC126 CCDC159 CCDC163 CCDC186 CCDC191 CCDC24 CCDC3 CCDC61 CD248 CDC14B CDC42BPG CDC42EP1 CDC42EP5 CDH23 CDH3 CDHR1 CDYL2 CEBPA CEP126 CERCAM CERT1 CES3 CFAP210 CFAP263 CFAP300 CFAP68 CFAP95 CGNL1 CHAC1 CHMP4C CHRD CHST1 CHST6 CIART CILP2 CIMAP1B CISH CLCN2 CLCNKA CLCNKB CLDN19 CLDN4 CLDN6 CLEC16A CLEC18C CLIC6 CLN8 CLPB CLVS1 CMTM7 CNN1 CNTLN CNTN5 COL1A1 COL26A1 COL27A1 COL3A1 COL6A6 COL8A2 COPZ2 COQ8A CPEB4 CPNE5 CPNE7 CPT2 CRYAA CRYAB CRYBA1 CRYBA4 CRYBB1 CRYBB2 CRYBB3 CRYGC CRYL1 CSDC2 CSRNP1 CSRP1 CTH CTSH CTSK CXCL12 CYGB CYLD CYP27C1 CYRIA CYS1 DAB2 DACT1 DACT2 DBP DBT DBX2 DCUN1D5 DDR2 DENND3 DGCR6 DHRS11 DIAPH2 DISP1 DKKL1 DMRT3 DMRTA1 DNAJC12 DNAJC27 DNHD1 DOCK6 DRC4 DRD4 DSC2 DTX2 DTX3L DUS2 DUSP5 DUSP9 DYRK3 DZANK1 EBLN2 ECHDC3 EDA2R EDN1 EFEMP1 EFHC2 EFHD1 EFNA1 EGF EGFL7 EGR2 EGR3 EHBP1L1 EHD2 EHD3 EIF4A1 EIF5A2 ELK4 ELN EMILIN1 EMILIN2 EML2 ENDOD1 ENPP4 EPB41L4A EPB41L4B EPG5 EPOP EPOR EPS8L2 ERBB4 ERO1B ESPN ETS2 ETV6 EVA1A EXTL1 F11R F7 FADS3 FAHD2B FAM131A FAM131C FAM149A FAM167B FAM181A FAM20A FAM78A FAXDC2 FBLIM1 FBXL20 FBXL4 FBXO32 FCHO1 FCHSD1 FDXR FGD6 FGF13 FGF3 FGF8 FGFR2 FGFR3 FGFR4 FHIP1A FHL2 FILIP1L FKBP1B FLRT1 FNDC3B FOSB FOSL1 FOSL2 FOXE3 FOXJ1 FOXO1 FOXO4 FOXO6 FRAT1 FRAT2 FRMD6 FST FTCD FUOM FUT3 FXYD5 FZD4 FZD9 GADD45B GAL3ST1 GALNT10 GAS6 GASK1B GCC2 GCGR GCNT2 GDF15 GDF6 GDPD3 GIPR GJA3 GLIPR2 GLT1D1 GLT8D2 GMPR GNAI1 GNAL GNPTAB GNRH2 GOLGA8H GPER1 GPR143 GPR50 GPR85 GPRASP1 GPRC5C GPRIN2 GPX3 GREB1L GRIN3B GSDMB GSDMD GUCA1B HACD1 HAGHL HAP1 HAPLN2 HAPLN3 HBEGF HDAC11 HEATR5A HELZ2 HEMK1 HHAT HIF3A HINFP HRC HS3ST3A1 HSD3B7 HSPB6 HSPB8 HSPG2 HTR1D HYAL3 ICA1 IDUA IGFBP7 IL17D IL27RA IL4R INKA2 INPP5B INPP5D INPP5J INTU IP6K3 IQCN IQGAP2 ITGA2B ITPKB ITSN2 IZUMO4 JAK3 JAZF1 JCAD JMY KANK1 KANK4 KATNAL2 KAZALD1 KAZN KCNA4 KCND1 KCNE5 KCNF1 KCNJ11 KCNJ12 KCNJ14 KCNN1 KCNQ4 KDELR3 KDM4C KDM7A KDR KIAA1671 KIF16B KIF17 KIT KIZ KLF4 KLHL3 KLK6 KNDC1 KRT18 KRT19 KRT8 L1TD1 L2HGDH LCAT LCNL1 LCTL LEFTY2 LGALS1 LGR6 LIM2 LIMCH1 LIN28A LIN28B LINGO3 LIPT1 LIX1 LMOD1 LMTK1 LMTK3 LNP1 LNX2 LOC102724428 LOC102724652 LOC728743 LOXL4 LPCAT2 LPIN3 LPP LRCH4 LRIG3 LRP11 LRRC23 LRRC56 LRRC73 LTB4R LTC4S LY6G6C LY6H LYPD6B MAFA MAFK MAMSTR MANBA MAOB MAP3K6 MAP3K8 MAP4K2 MAPK13 MAPK4 MAST4 MATN2 MC1R MCAM ME1 MED12L MED26 MERTK METTL15 METTL22 METTL27 MFAP4 MFNG MFSD8 MGAT4A MGMT MICALL2 MISP3 MKNK1 MLXIPL MNMIP1 MOCS1 MPP7 MRI1 MROH1 MROH6 MSS51 MST1 MSX2 MT1X MT2A MTARC2 MTERF1 MUC1 MVP MXD1 MYCL MYL5 MYLIP MYO15B MYO1E MYO5B MYRF N4BP2L1 N4BP3 NACC2 NAIF1 NALF1 NATD1 NDRG1 NEDD4 NEDD4L NEIL1 NEU3 NEXN NFIC NGEF NHERF2 NID2 NIPAL3 NKD2 NLGN4X NLRX1 NMNAT1 NMRK1 NOD1 NOL3 NOXA1 NPAS1 NPHS1 NPW NQO2 NR1H3 NR4A1 NR6A1 NSUN7 NT5DC1 NTN3 NTN5 NTS NUDT7 OBSCN ODAD3 OPLAH OPRL1 OSBP2 OTUD1 OVGP1 OXER1 OXSM P2RX2 P3H2 P4HA2 PABPC4L PACSIN1 PAIP2B PALM3 PALMD PAMR1 PANX2 PAQR5 PAQR7 PARD6B PARP14 PARVB PAX7 PCDH1 PCDH10 PCDH11X PCDHGC3 PCTP PCYOX1L PDE6B PDE9A PDGFC PDGFRA PDIA2 PELI3 PER2 PERCC1 PET117 PEX12 PEX7 PFKFB4 PFKP PGF PGM2L1 PGM5 PHACTR2 PHETA2 PHF7 PHKA1 PHLDB3 PIEZO1 PIGV PIK3CB PIK3CD PIK3IP1 PIPOX PITX3 PKNOX2 PLA2G6 PLAAT1 PLAAT3 PLBD1 PLCD1 PLCH2 PLCXD2 PLEKHA2 PLEKHF1 PLEKHF2 PLIN5 PMP22 PNCK PNMA8B PNPLA4 POU6F1 PPARA PPFIA4 PPFIBP1 PPIC PPM1J PPM1K PPM1M PPP1R14A PPP1R14C PPP1R1B PPP1R3B PPP1R3C PPP4R4 PRDM6 PRELID2 PRKCD PRKCG PRMT9 PROB1 PROCA1 PRODH PROSER2 PROX1 PRPF40B PRR35 PRRG3 PRRX2 PRSS33 PRTN3 PRX PRXL2C PSPN PTCH1 PTCHD4 PTGDS PTGER4 PTGES PTGIS PTH1R PTPDC1 PTRH2 PXDC1 PXMP4 PYGM PYROXD2 QPCT RAB11FIP4 RAB3IL1 RAB40B RAB42 RADIL RALGPS1 RARG RASGRF2 RASL12 RBM43 RBPMS RECK RETREG1 RGL3 RHBDF1 RHOD RILP RILPL2 RNASET2 RND1 RNF112 RNF144B RNF213 RNF215 RNF227 ROR2 RPS6KA6 RREB1 RRP8 RXRG S100A11 S100A16 S1PR2 SALL4 SAPCD1 SARDH SAXO4 SCAI SCAPER SCN4A SCX SELENOM SEMA3D SEMA3E SEMA6D SEPSECS SEPTIN4 SERPINA5 SERPINB9 SERPINE1 SETDB2 SFMBT2 SGSM1 SH3BP1 SH3BP5 SH3PXD2A SHISA3 SHISAL1 SHROOM1 SHROOM2 SHROOM4 SIK1 SIPA1 SIRPA SLC12A4 SLC13A3 SLC16A13 SLC16A3 SLC16A5 SLC17A7 SLC17A9 SLC22A31 SLC25A43 SLC27A3 SLC29A3 SLC2A12 SLC2A4 SLC30A10 SLC33A1 SLC35D2 SLC35F3 SLC38A3 SLC44A5 SLC45A4 SLC7A11 SLC7A2 SLC9A5 SLC9B2 SLN SLPI SMAD6 SMIM1 SMIM10L2B SMIM24 SMIM43 SMPDL3A SMTN SMTNL2 SNX10 SNX32 SOD3 SOX13 SOX21 SPAG16 SPAG4 SPARCL1 SPATA24 SPEG SPINK5 SPINT1 SPRYD7 SPSB1 SRD5A2 SRD5A3 SSC4D SSC5D SST STAP2 STARD9 STC2 STN1 STOM STX1B STX3 STXBP2 STXBP5 SULF2 SULT4A1 SUPT4H1 SYDE2 SYNGR3 SYNM SYT13 SYT17 SYTL2 TAX1BP3 TBC1D32 TBC1D8 TBX3 TBX4 TBX5 TCAP TCIM TCIRG1 TDRD7 TDRKH TEAD4 TENM2 TENT5B TEP1 TESMIN TFAP2C TGFB1 TGFB1I1 TGFBR3 THBS4 THNSL2 THY1 TICAM1 TIGD4 TIGD6 TIMP3 TINCR TIPE3 TLCD2 TLE6 TMBIM1 TMC6 TMED3 TMEM143 TMEM176A TMEM190 TMEM191B TMEM200B TMEM38A TMEM45A TMEM54 TMEM59L TMEM63A TMPRSS9 TMT1A TMTC1 TNFAIP2 TNFRSF10C TNFRSF10D TNFRSF12A TNFSF9 TNNI3 TNNT1 TNXB TOR4A TPCN1 TPPP TPST2 TRAF5 TRANK1 TRAPPC2B TRIM16 TRIM17 TRIM39 TRIM6 TRIM61 TRPM4 TSPAN15 TSPAN2 TSSK6 TSTD1 TTC12 UAP1L1 UCN ULBP3 UNC5CL UNC5D USP18 USP35 USP45 UVSSA VAMP8 VANGL1 VASN VEGFA VEGFD VIPR2 VMAC VMO1 VPS13D VSIG10L VSX1 VTN VWA8 VWCE WDFY2 WDR86 WIPI1 WLS WWC1 YBX2 ZBTB3 ZBTB37 ZBTB42 ZBTB46 ZBTB49 ZDBF2 ZDHHC11 ZFP36 ZFP69B ZFR2 ZMYND10 ZNF16 ZNF18 ZNF185 ZNF214 ZNF215 ZNF224 ZNF234 ZNF280B ZNF296 ZNF333 ZNF385C ZNF404 ZNF438 ZNF461 ZNF483 ZNF501 ZNF502 ZNF549 ZNF554 ZNF559 ZNF582 ZNF707 ZNF79 ZNF816 ZNF845 ZNF888 ZSWIM3

Column: 42003_2023_4956_MOESM6_ESM.xlsx-Supplemental_Table_4b_1153_-Gene_name
Caption: specifically by only one (Fig. 2c). These two groups showed 84.4% (9,619, Supplementary Data **4a**)  Supplementary Data 4
Genes (961): AAMDC ABCB11 ABHD3 ABTB1 ACACB ACBD4 ACER2 ACHE ACOT13 ACSS3 ACTA2 ACTC1 ACTN3 ACTRT3 ADA ADAM19 ADAM33 ADAM8 ADAMTS12 ADAMTS13 ADAMTS6 ADAT2 ADCY5 ADCY7 ADCY9 ADHFE1 ADM2 ADPRM ADRA2B ADRA2C ADSS1 AGAP4 AGT AHNAK AHR AK1 AK4 AKNA ALDH1A1 ALOX5 ALPK3 ALPL ALS2CL AMIGO1 AMIGO2 ANGPTL2 ANK3 ANKDD1A ANKLE1 ANKRD36C ANO5 ANXA1 ANXA11 AOC2 APCDD1L APOBEC3C APOC1 AQP3 AQP5 ARC ARHGAP4 ARHGAP42 ARHGAP44 ARHGDIB ARHGDIG ARHGEF16 ARID5B ARRB1 ART5 ASIC3 ATOSA ATP11A ATP8A1 ATP8B3 ATXN3 AVIL AVPI1 AZU1 B3GAT1 B3GNT7 B3GNT9 B4GALT4 B9D1 BACH2 BAIAP3 BAMBI BBC3 BBS9 BCAR3 BCAS4 BCAT1 BGN BHLHE40 BHMT BIRC7 BMF BMP2 BMP4 BST2 BTBD19 BTN2A2 BTN3A1 BTN3A2 C11orf96 C15orf40 C16orf86 C17orf113 C1QTNF12 C1R C1S C1orf115 C1orf232 C6orf118 CACNG6 CALY CAMK1G CAMK2A CAMKK1 CAPG CAPN12 CAPN6 CAPS CAPS2 CARMIL1 CBFA2T3 CBX7 CCDC126 CCDC159 CCDC163 CCDC186 CCDC191 CCDC24 CCDC3 CCDC61 CD248 CDC14B CDC42BPG CDC42EP1 CDC42EP5 CDH23 CDH3 CDHR1 CDYL2 CEBPA CEP126 CERCAM CERT1 CES3 CFAP210 CFAP263 CFAP300 CFAP68 CFAP95 CGNL1 CHAC1 CHMP4C CHRD CHST1 CHST6 CIART CILP2 CIMAP1B CISH CLCN2 CLCNKA CLCNKB CLDN19 CLDN4 CLDN6 CLEC16A CLEC18C CLIC6 CLN8 CLPB CLVS1 CMTM7 CNN1 CNTLN CNTN5 COL1A1 COL26A1 COL27A1 COL3A1 COL6A6 COL8A2 COPZ2 COQ8A CPEB4 CPNE5 CPNE7 CPT2 CRYAA CRYAB CRYBA1 CRYBA4 CRYBB1 CRYBB2 CRYBB3 CRYGC CRYL1 CSDC2 CSRNP1 CSRP1 CTH CTSH CTSK CXCL12 CYGB CYLD CYP27C1 CYRIA CYS1 DAB2 DACT1 DACT2 DBP DBT DBX2 DCUN1D5 DDR2 DENND3 DHRS11 DIAPH2 DISP1 DKKL1 DMRT3 DMRTA1 DNAJC12 DNAJC27 DNHD1 DOCK6 DRC4 DRD4 DSC2 DTX2 DTX3L DUS2 DUSP5 DUSP9 DYRK3 DZANK1 EBLN2 ECHDC3 EDA2R EDN1 EFEMP1 EFHC2 EFHD1 EFNA1 EGF EGFL7 EGR2 EGR3 EHBP1L1 EHD2 EHD3 EIF4A1 EIF5A2 ELK4 ELN EMILIN1 EMILIN2 EML2 ENDOD1 ENPP4 EPB41L4A EPB41L4B EPG5 EPOP EPOR EPS8L2 ERBB4 ERO1B ESPN ETS2 ETV6 EVA1A EXTL1 F11R F7 FADS3 FAHD2B FAM131A FAM131C FAM149A FAM167B FAM181A FAM20A FAM78A FAXDC2 FBLIM1 FBXL20 FBXL4 FBXO32 FCHO1 FCHSD1 FDXR FGD6 FGF13 FGF3 FGF8 FGFR2 FGFR3 FGFR4 FHIP1A FHL2 FILIP1L FKBP1B FLRT1 FNDC3B FOSB FOSL1 FOSL2 FOXE3 FOXJ1 FOXO1 FOXO4 FOXO6 FRAT1 FRAT2 FRMD6 FST FTCD FUOM FUT3 FXYD5 FZD4 FZD9 GADD45B GAL3ST1 GALNT10 GAS6 GASK1B GCC2 GCGR GCNT2 GDF15 GDF6 GDPD3 GIPR GJA3 GLIPR2 GLT1D1 GLT8D2 GMPR GNAI1 GNAL GNPTAB GNRH2 GOLGA8H GPER1 GPR143 GPR50 GPR85 GPRASP1 GPRC5C GPRIN2 GPX3 GREB1L GRIN3B GSDMB GSDMD GUCA1B HACD1 HAGHL HAP1 HAPLN2 HAPLN3 HBEGF HDAC11 HEATR5A HELZ2 HEMK1 HFE HHAT HIF3A HINFP HRC HS3ST3A1 HSD3B7 HSPB6 HSPB8 HSPG2 HTR1D HYAL3 ICA1 IDUA IGFBP7 IL17D IL27RA IL4R INKA2 INPP5B INPP5D INPP5J INTU IP6K3 IQCN IQGAP2 ITGA2B ITPKB ITSN2 IZUMO4 JAK3 JAZF1 JCAD JMY KANK1 KANK4 KATNAL2 KAZALD1 KAZN KCNA4 KCND1 KCNE5 KCNF1 KCNJ11 KCNJ12 KCNJ14 KCNN1 KCNQ4 KDELR3 KDM4C KDM7A KDR KIAA1671 KIF16B KIF17 KIT KIZ KLF4 KLHL3 KLK6 KNDC1 KRT18 KRT19 KRT8 L1TD1 L2HGDH LCAT LCNL1 LCTL LEFTY2 LGALS1 LGR6 LIM2 LIMCH1 LIN28A LIN28B LINGO3 LIPT1 LIX1 LMOD1 LMTK1 LMTK3 LNP1 LNX2 LOC102724652 LOXL4 LPCAT2 LPIN3 LPP LRCH4 LRIG3 LRP11 LRRC23 LRRC56 LRRC73 LTB4R LTC4S LY6G6C LY6H LYPD6B MAFA MAFK MAMSTR MANBA MAOB MAP3K6 MAP3K8 MAP4K2 MAPK13 MAPK4 MAST4 MATN2 MC1R MCAM ME1 MED12L MED26 MERTK METTL15 METTL22 METTL27 MFAP4 MFNG MFSD8 MGAT4A MGMT MICALL2 MISP3 MKNK1 MLXIPL MNMIP1 MOCS1 MPP7 MRI1 MROH1 MROH6 MSS51 MST1 MSX2 MT1X MT2A MTARC2 MTERF1 MUC1 MVP MXD1 MYCL MYL5 MYLIP MYO15B MYO1E MYO5B MYRF N4BP2L1 N4BP3 NACC2 NAIF1 NALF1 NATD1 NDRG1 NEDD4 NEDD4L NEIL1 NEU3 NEXN NFIC NGEF NHERF2 NID2 NIPAL3 NKD2 NLGN4X NLRX1 NMNAT1 NMRK1 NOD1 NOL3 NOMO2 NOXA1 NPAS1 NPHS1 NPW NQO2 NR1H3 NR4A1 NR6A1 NSUN7 NT5DC1 NTN3 NTN5 NTS NUDT7 OBSCN ODAD3 OPLAH OPRL1 OSBP2 OTUD1 OVGP1 OXER1 OXSM P2RX2 P3H2 P4HA2 PABPC4L PACSIN1 PAIP2B PALM3 PALMD PAMR1 PANX2 PAQR5 PAQR7 PARD6B PARP14 PARVB PAX7 PCDH1 PCDH10 PCDH11X PCDHGC3 PCTP PCYOX1L PDE6B PDE9A PDGFC PDGFRA PDIA2 PELI3 PER2 PET117 PEX12 PEX7 PFKFB4 PFKP PGF PGM2L1 PGM5 PHACTR2 PHETA2 PHF7 PHKA1 PHLDB3 PIEZO1 PIGV PIK3CB PIK3CD PIK3IP1 PIPOX PITX3 PKNOX2 PLA2G6 PLAAT1 PLAAT3 PLBD1 PLCD1 PLCH2 PLCXD2 PLEKHA2 PLEKHF1 PLEKHF2 PLIN5 PMP22 PMS2 PNCK PNMA8B PNPLA4 POU6F1 PPARA PPFIA4 PPFIBP1 PPIC PPM1J PPM1K PPM1M PPP1R14A PPP1R14C PPP1R1B PPP1R3B PPP1R3C PPP4R4 PRDM6 PRELID2 PRKCD PRKCG PRMT9 PROB1 PROCA1 PROSER2 PROX1 PRPF40B PRR35 PRRG3 PRRX2 PRSS33 PRTN3 PRX PRXL2C PSPN PTCH1 PTCHD4 PTGDS PTGER4 PTGES PTGIS PTH1R PTPDC1 PTRH2 PXDC1 PXMP4 PYGM PYROXD2 QPCT RAB11FIP4 RAB3IL1 RAB40B RAB42 RADIL RALGPS1 RARG RASGRF2 RASL12 RBM43 RBPMS RECK RETREG1 RGL3 RHBDF1 RHOD RILP RILPL2 RNASET2 RND1 RNF112 RNF144B RNF213 RNF215 RNF227 ROR2 RPS6KA6 RREB1 RRP8 RXRG S100A11 S100A16 S1PR2 SALL4 SAPCD1 SARDH SAXO4 SCAI SCAPER SCN4A SCX SELENOM SEMA3D SEMA3E SEMA6D SEPSECS SEPTIN4 SERPINA5 SERPINB9 SERPINE1 SETDB2 SFMBT2 SGSM1 SH3BP1 SH3BP5 SH3PXD2A SHISA3 SHISAL1 SHROOM1 SHROOM2 SHROOM4 SIK1 SIPA1 SIRPA SLC12A4 SLC13A3 SLC16A13 SLC16A3 SLC16A5 SLC17A7 SLC17A9 SLC22A31 SLC25A43 SLC27A3 SLC29A3 SLC2A12 SLC2A4 SLC30A10 SLC33A1 SLC35D2 SLC35F3 SLC38A3 SLC44A5 SLC45A4 SLC7A11 SLC7A2 SLC9A5 SLC9B2 SLN SLPI SMAD6 SMIM1 SMIM10L2B SMIM24 SMIM43 SMPDL3A SMTN SMTNL2 SNX10 SNX32 SOD3 SOX13 SOX21 SPAG16 SPAG4 SPARCL1 SPATA24 SPEG SPINK5 SPINT1 SPRYD7 SPSB1 SRD5A2 SRD5A3 SSC4D SSC5D SST STAP2 STARD9 STC2 STN1 STOM STX1B STX3 STXBP2 STXBP5 SULF2 SULT4A1 SUPT4H1 SYDE2 SYNGR3 SYNM SYT13 SYT17 SYTL2 TAX1BP3 TBC1D32 TBC1D8 TBX3 TBX4 TBX5 TCAP TCIM TCIRG1 TDRD7 TDRKH TEAD4 TENM2 TENT5B TEP1 TESMIN TFAP2C TGFB1 TGFB1I1 TGFBR3 THBS4 THNSL2 THY1 TICAM1 TIGD4 TIGD6 TIMP3 TINCR TIPE3 TLCD2 TLE6 TMBIM1 TMC6 TMED3 TMEM143 TMEM176A TMEM190 TMEM191B TMEM200B TMEM38A TMEM45A TMEM54 TMEM59L TMEM63A TMPRSS9 TMT1A TMTC1 TNFAIP2 TNFRSF10C TNFRSF10D TNFRSF12A TNFSF9 TNNI3 TNNT1 TNXB TOR4A TPCN1 TPPP TPST2 TRAF5 TRANK1 TRAPPC2B TRIM16 TRIM17 TRIM39 TRIM6 TRIM61 TRPM4 TSPAN15 TSPAN2 TSSK6 TSTD1 TTC12 UAP1L1 UCN ULBP3 UNC5CL UNC5D USP18 USP35 USP45 UVSSA VAMP8 VANGL1 VASN VEGFA VEGFD VIPR2 VMAC VMO1 VPS13D VSIG10L VSX1 VTN VWA8 VWCE WDFY2 WDR86 WIPI1 WLS WWC1 YBX2 ZBTB3 ZBTB37 ZBTB42 ZBTB46 ZBTB49 ZDBF2 ZDHHC11 ZFP36 ZFP69B ZFR2 ZMYND10 ZNF16 ZNF18 ZNF185 ZNF214 ZNF215 ZNF224 ZNF234 ZNF280B ZNF296 ZNF333 ZNF385C ZNF404 ZNF438 ZNF461 ZNF483 ZNF501 ZNF502 ZNF549 ZNF554 ZNF559 ZNF582 ZNF707 ZNF79 ZNF816 ZNF845 ZNF888 ZSWIM3

Column: 42003_2023_4956_MOESM6_ESM.xlsx-Supplemental_Table_4c_622_-Ensembl_ID
Caption: specifically by only one (Fig. 2c). These two groups showed 84.4% (9,619, Supplementary Data **4a**)  Supplementary Data 4
Genes (511): AAK1 ABHD14A ABHD5 ABTB2 ACAA1 ACKR1 ACOT1 ACSS1 ADAM22 ADAMTS3 ADAT3 ADCY1 ADGRV1 AFF2 AGFG2 AKR7A3 ALG6 ALG9 ALKBH8 ANGPTL1 ANKH ANO1 AP5S1 APOBEC3B ARHGAP18 ARHGEF39 ARMC9 ARSG ASCL2 ASIC4 ATL1 ATOH8 ATP1A3 ATP6V1B1 ATPSCKMT AUNIP BAALC BANP BCDIN3D BCL2 BCLAF3 BLM BLOC1S3 BMAL1 BMPR1B BOLA3 BRCA2 BRINP2 BRIP1 C11orf71 C19orf47 C2CD3 C2orf42 C5orf34 CA5B CABP7 CAMK4 CARMIL3 CC2D2A CCDC157 CCDC18 CCDC184 CCDC188 CCDC88C CCNE2 CCZ1B CDC14A CDK5R2 CEND1 CENPI CENPS CENPVL3 CEP15 CEP43 CEP72 CFLAR CHAC2 CHFR CHGA CHM CHODL CHRNA5 CHRNB2 CHRNB4 CHST7 CLBA1 CLDN11 CLEC4F CLHC1 CLK4 CLN6 CLYBL CNRIP1 CNTN6 CNTNAP2 CNTNAP3 CNTNAP3B COCH COMMD3 COMMD9 COQ2 CORO1A COX10 COX16 CUX2 CYB5A CYP51A1 CYP7B1 DCC DCLK1 DDIAS DHPS DIRAS2 DIS3L2 DISP3 DLX1 DLX2 DMD DNAAF10 DNAJC17 DND1 DOP1B DPY19L2 DPYD DRC8 DRD2 DUSP18 E2F2 E2F7 EBF1 EBF3 ECM1 EEPD1 EHD4 EID2B EIF4E3 ELAC1 ELAVL4 ENHO EPHA3 EPHB1 ERC2 ERCC6L ERCC6L2 ERMAP ERV3-1 ESCO2 ETV4 EXO1 EXOC6 EXOC6B EXOG EYA2 FAM110B FAM221A FANCB FANCC FARS2 FBLL1 FBXL16 FBXO4 FERRY3 FGD4 FHOD3 FIRRM FLRT2 FMC1 FUT8 GABBR2 GABRA3 GABRQ GAD2 GALNS GBA1 GDAP1 GDAP1L1 GEMIN6 GEN1 GFRA1 GINS3 GIT2 GLRX2 GLYATL2 GPHN GPR176 GPRIN1 GPS2 GRB14 GRIA1 GRM2 GTF2IRD2B HAUS3 HAUS8 HCFC2 HCN3 HECTD2 HEXA HGFAC HLF HRH3 HROB HSD11B2 HUNK HUS1 HYCC2 HYLS1 ICA1L IFT56 IGSF11 IL17RA INSM2 INVS IQCK IRAK1BP1 ISL1 ISLR KANSL1L KCNK1 KCNK10 KCNK3 KCNT2 KCTD1 KCTD13 KCTD21 KHDRBS3 KIF24 KIF26B KIF5A KISS1R KLHDC4 KRT9 L3HYPDH LAMC3 LARGE1 LARS2 LHFPL2 LHPP LIFR LIMD1 LIME1 LMO1 LRRC3B LRRC4C LRRC55 LRRC75A LRRFIP2 LRRK1 LRRN3 LURAP1L LXN LYSMD2 LZTS1 MAN1C1 MANEAL MAOA MAP3K13 MAP3K9 MAPK11 MARCHF4 MBNL1 MBNL3 MCM8 MCOLN1 MCPH1 MDGA1 MED31 METTL1 MFSD1 MFSD11 MICOS10 MICU3 MINAR1 MINAR2 MIPEP MMACHC MNS1 MREG MRPL23 MSL3 MSRA MSRB3 MTG1 MTHFD2L MYT1 NAPRT NCAN NCKAP5 NDST4 NEFL NEUROD4 NEUROG2 NHS NKD1 NLN NME5 NMNAT2 NOL4 NPAS3 NPTX2 NPY1R NR2C2AP NRGN NSG1 NTM NTNG2 OGG1 OPRK1 OPTC PAG1 PAPLN PAX5 PCLAF PCSK1N PCSK2 PCSK9 PDXP PHACTR1 PHOSPHO2 PINX1 PITPNC1 PLSCR1 POLA2 POLE2 POLR1G POLR3B POLR3G POP1 PRICKLE1 PRIM2 PRKD1 PRR22 PRR5L PRSS56 PSMA6 PTPN4 PTPRN PTPRO PTX3 PURA RAB30 RASA4 RBFA RBL1 RBM45 RBM48 RCAN1 RCL1 RELCH RELL2 RELT RGS10 RGS20 RGS5 RGS8 RHEX RHOJ RNFT1 ROBO2 RPAP2 RPP40 RPS17 RTKN2 RTN1 RUNDC3A SARM1 SARS2 SCG2 SCN3A SCN5A SCRT1 SCRT2 SEC22A SERP2 SERPINI1 SERTM2 SETD9 SFMBT1 SFXN2 SGMS1 SHBG SHCBP1 SHTN1 SLC16A6 SLC18A2 SLC19A1 SLC25A10 SLC25A16 SLC25A53 SLC36A1 SLC38A7 SLC7A10 SLC9A8 SLIT3 SLITRK1 SLX4IP SMARCA2 SMPD3 SNAP25 SNUPN SNX27 SNX29 SOBP SOCS2 SOX1 SOX5 SPATA33 SPIN2B SRP19 ST3GAL4 ST7L STARD13 SYBU TAFA4 TEFM TES TFAP4 THOC5 THSD7B THTPA TICRR TIMM8A TLCD1 TMEM117 TMEM121B TMEM132B TMEM132E TMEM145 TMEM151B TMEM178B TMEM198 TMEM200A TMEM234 TMEM260 TMEM268 TMEM67 TMOD2 TNC TNIP3 TRAK2 TRDMT1 TRIL TRIM69 TRIM9 TSEN2 TTC5 TTLL5 TTLL7 TUBE1 UBXN8 UCHL3 UGT8 UNC5A URB2 USP37 UTP20 VASH2 VAX2 VGF VMA12 VPS33A VTI1A WDR4 WNK3 XKR4 XKR7 XPNPEP3 XRCC2 XRCC3 XRCC4 YAF2 ZBTB8A ZC3HAV1 ZDHHC13 ZFHX3 ZFP41 ZHX3 ZIC1 ZKSCAN4 ZKSCAN7 ZMAT4 ZNF10 ZNF112 ZNF114 ZNF239 ZNF25 ZNF250 ZNF287 ZNF33B ZNF347 ZNF385D ZNF41 ZNF488 ZNF500 ZNF544 ZNF562 ZNF567 ZNF576 ZNF586 ZNF594 ZNF615 ZNF670 ZNF682 ZNF69 ZNF749 ZNF780A ZNF780B ZNF827 ZNF841 ZNF85 ZNF93 ZNG1B

Column: 42003_2023_4956_MOESM6_ESM.xlsx-Supplemental_Table_4c_622_-Gene_name
Caption: specifically by only one (Fig. 2c). These two groups showed 84.4% (9,619, Supplementary Data **4a**)  Supplementary Data 4
Genes (514): AAK1 ABHD14A ABHD5 ABTB2 ACAA1 ACKR1 ACOT1 ACSS1 ADAM22 ADAMTS3 ADAT3 ADCY1 ADGRV1 AFF2 AGFG2 AKR7A3 ALG6 ALG9 ALKBH8 ANGPTL1 ANKH ANO1 AP5S1 APOBEC3B ARHGAP18 ARHGEF39 ARMC9 ARSG ASCL2 ASIC4 ATL1 ATOH8 ATP1A3 ATP6V1B1 ATPSCKMT AUNIP BAALC BANP BCDIN3D BCL2 BCLAF3 BLM BLOC1S3 BMAL1 BMPR1B BOLA3 BRCA2 BRINP2 BRIP1 C11orf71 C19orf47 C2CD3 C2orf42 C5orf34 CA5B CABP7 CAMK4 CARMIL3 CC2D2A CCDC157 CCDC18 CCDC184 CCDC188 CCDC88C CCNE2 CCZ1B CDC14A CDK5R2 CEND1 CENPI CENPS CENPVL3 CEP15 CEP43 CEP72 CFLAR CHAC2 CHFR CHGA CHM CHODL CHRNA5 CHRNB2 CHRNB4 CHST7 CLBA1 CLDN11 CLEC4F CLHC1 CLK4 CLN6 CLYBL CNRIP1 CNTN6 CNTNAP2 CNTNAP3 CNTNAP3B COCH COMMD3 COMMD9 COQ2 CORO1A COX10 COX16 CUX2 CYB5A CYP51A1 CYP7B1 DCC DCLK1 DDIAS DHPS DIRAS2 DIS3L2 DISP3 DLX1 DLX2 DMD DNAAF10 DNAJC17 DND1 DOP1B DPY19L2 DPYD DRC8 DRD2 DUSP18 E2F2 E2F7 EBF1 EBF3 ECM1 EEPD1 EHD4 EID2B EIF4E3 ELAC1 ELAVL4 ENHO EPHA3 EPHB1 ERC2 ERCC6L ERCC6L2 ERMAP ERV3-1 ESCO2 ETV4 EXO1 EXOC6 EXOC6B EXOG EYA2 F8A1 FAM110B FAM221A FANCB FANCC FARS2 FBLL1 FBXL16 FBXO4 FERRY3 FGD4 FHOD3 FIRRM FLRT2 FMC1 FUT8 GABBR2 GABRA3 GABRQ GAD2 GALNS GBA1 GDAP1 GDAP1L1 GEMIN6 GEN1 GFRA1 GINS3 GIT2 GLRX2 GLYATL2 GPHN GPR176 GPRIN1 GPS2 GRB14 GRIA1 GRM2 GTF2IRD2B HAUS3 HAUS8 HCFC2 HCN3 HECTD2 HEXA HGFAC HLF HRH3 HROB HSD11B2 HUNK HUS1 HYCC2 HYLS1 ICA1L IFT56 IGSF11 IL17RA INSM2 INVS IQCK IRAK1BP1 ISL1 ISLR KANSL1L KCNK1 KCNK10 KCNK3 KCNT2 KCTD1 KCTD13 KCTD21 KHDRBS3 KIF24 KIF26B KIF5A KISS1R KLHDC4 KRT9 L3HYPDH LAMC3 LARGE1 LARS2 LHFPL2 LHPP LIFR LIMD1 LIME1 LMO1 LRRC3B LRRC4C LRRC55 LRRC75A LRRFIP2 LRRK1 LRRN3 LURAP1L LXN LYSMD2 LZTS1 MAN1C1 MANEAL MAOA MAP3K13 MAP3K9 MAPK11 MARCHF4 MBNL1 MBNL3 MCM8 MCOLN1 MCPH1 MDGA1 MED31 METTL1 MFSD1 MFSD11 MICOS10 MICU3 MINAR1 MINAR2 MIPEP MMACHC MNS1 MREG MRPL23 MSL3 MSRA MSRB3 MTG1 MTHFD2L MYT1 NAPRT NCAN NCKAP5 NDST4 NEFL NEUROD4 NEUROG2 NHS NKAIN3 NKD1 NLN NME5 NMNAT2 NOL4 NPAS3 NPTX2 NPY1R NR2C2AP NRGN NSG1 NTM NTNG2 OGG1 OPRK1 OPTC PAG1 PAPLN PAX5 PCLAF PCSK1N PCSK2 PCSK9 PDXP PHACTR1 PHOSPHO2 PINX1 PITPNC1 PLSCR1 POLA2 POLE2 POLR1G POLR3B POLR3G POP1 PRICKLE1 PRIM2 PRKD1 PRR22 PRR5L PRSS56 PSMA6 PTPN4 PTPRN PTPRO PTX3 PURA RAB30 RASA4 RBFA RBL1 RBM45 RBM48 RCAN1 RCL1 RELCH RELL2 RELT RGS10 RGS20 RGS5 RGS8 RHEX RHOJ RNFT1 ROBO2 RPAP2 RPP40 RPS17 RTKN2 RTN1 RUNDC3A SARM1 SARS2 SCG2 SCN3A SCN5A SCRT1 SCRT2 SEC22A SERP2 SERPINI1 SERTM2 SETD9 SFMBT1 SFXN2 SGMS1 SHBG SHCBP1 SHTN1 SLC16A6 SLC18A2 SLC19A1 SLC25A10 SLC25A16 SLC25A53 SLC36A1 SLC38A7 SLC7A10 SLC9A8 SLIT3 SLITRK1 SLX4IP SMARCA2 SMPD3 SNAP25 SNUPN SNX27 SNX29 SOBP SOCS2 SOX1 SOX5 SPATA33 SPIN2B SRP19 ST3GAL4 ST7L STARD13 SYBU TAFA4 TBC1D7 TEFM TES TFAP4 THOC5 THSD7B THTPA TICRR TIMM8A TLCD1 TMEM117 TMEM121B TMEM132B TMEM132E TMEM145 TMEM151B TMEM178B TMEM198 TMEM200A TMEM234 TMEM260 TMEM268 TMEM67 TMOD2 TNC TNIP3 TRAK2 TRDMT1 TRIL TRIM69 TRIM9 TSEN2 TTC5 TTLL5 TTLL7 TUBE1 UBXN8 UCHL3 UGT8 UNC5A URB2 USP37 UTP20 VASH2 VAX2 VGF VMA12 VPS33A VTI1A WDR4 WNK3 XKR4 XKR7 XPNPEP3 XRCC2 XRCC3 XRCC4 YAF2 ZBTB8A ZC3HAV1 ZDHHC13 ZFHX3 ZFP41 ZHX3 ZIC1 ZKSCAN4 ZKSCAN7 ZMAT4 ZNF10 ZNF112 ZNF114 ZNF239 ZNF25 ZNF250 ZNF287 ZNF33B ZNF347 ZNF385D ZNF41 ZNF488 ZNF500 ZNF544 ZNF562 ZNF567 ZNF576 ZNF586 ZNF594 ZNF615 ZNF670 ZNF682 ZNF69 ZNF749 ZNF780A ZNF780B ZNF827 ZNF841 ZNF85 ZNF93 ZNG1B

Column: 42003_2023_4956_MOESM6_ESM.xlsx-Supplemental_Table_4d_940_-Ensembl_ID
Caption: specifically by only one (Fig. 2c). These two groups showed 84.4% (9,619, Supplementary Data **4a**)  Supplementary Data 4
Genes (874): AADAT ABCA2 ABCA7 ABCC1 ABCD1 ABCD3 ACADM ACADS ACAT2 ACBD7 ACOT7 ACSF2 ADA2 ADARB1 ADGRA2 ADGRL2 AEBP1 AFAP1 AGPAT2 AKAP1 AKAP12 ALDOC ALYREF AMER2 AMOTL2 ANKRD26 AP1G2 AP1S2 AP3B1 APC2 APCDD1 APEX1 APOE APOL2 ARAP3 ARFGAP1 ARHGAP33 ARHGEF4 ARL4C ARL4D ARMC5 ARMCX4 ARRDC3 ASAP3 ASCL1 ASF1B ASIC1 ATF3 ATOH7 ATP1A2 ATP2B1 ATP6V0D1 AUTS2 AVEN AXIN2 B4GALT1 BAG3 BAZ1A BCAM BCAT2 BCL2L11 BCL7C BEX1 BIRC5 BLOC1S1 BLTP3A BLVRB BMI1 BNIP3 BOD1L1 BRCC3 BRI3BP BRSK2 BSN BTG2 C1QTNF4 C1orf53 C2CD4C C4orf46 C8orf88 CA3 CABLES1 CACHD1 CACNA1H CACNA2D1 CACNA2D2 CACNG4 CADM2 CADM3 CALB1 CALCOCO1 CALR CAMK1D CAMKK2 CASKIN1 CASP2 CASP6 CBFB CBLN2 CBX4 CBX8 CCDC152 CCDC88B CCKBR CCL2 CCN1 CCN2 CD9 CDC45 CDC6 CDCA4 CDCA5 CDCA7 CDIP1 CDK14 CDK18 CDK2AP1 CDK4 CDK5R1 CDKN1A CDKN1C CDKN2C CDR2 CEBPB CELSR1 CEMIP2 CENPK CENPM CENPO CENPW CEP55 CFL1 CHAF1A CHAF1B CHCHD10 CHEK1 CHMP3 CHPF CHRAC1 CHRDL1 CHRNA3 CHST2 CHST3 CHSY1 CHSY3 CIP2A CLDN3 CLDN5 CLEC18B CLK1 CLRN1 CLSPN CMTM8 CNIH2 CNTN2 CNTN4 COL11A1 COL18A1 COL1A2 COL2A1 COL4A1 COL4A2 COL5A1 COL5A2 COL6A2 COL7A1 COL9A2 COL9A3 COLEC12 COMMD1 COMMD4 COMMD7 CORO2B CP CPAMD8 CPLX2 CRABP2 CRACR2B CRB1 CRB2 CRELD1 CRIM1 CRMP1 CROCC CRYBG3 CTNNA2 CTSA CTSZ CTXN1 CUL7 CX3CL1 CXCL14 CYBRD1 CYP27A1 DCT DCX DDB2 DDX39A DECR2 DGCR2 DHCR24 DHFR DHX9 DIPK1C DLK1 DLL1 DLL3 DNA2 DNAJB2 DNAJC1 DNASE2 DNER DNM1 DOCK3 DPF1 DPP7 DPYSL3 DPYSL4 DRAM2 DSCC1 DSEL DSG2 DTD1 DTL DTNB DUSP1 DUSP4 DYNC2I2 DYNC2LI1 E2F1 E2F3 EBF4 ECE1 ECEL1 EDIL3 EEF2K EFEMP2 EFHD2 EFNA4 EFNB1 EFNB2 EGR1 ELAVL2 ELAVL3 ELL2 EMC10 EMILIN3 ENGASE ENO3 ENSA ENTPD4 ENY2 EPHA2 EPHB3 EPHX2 ERBB2 ERI1 ERICH5 ERMP1 ESPL1 EXD3 EXOSC8 EZH2 F10 FABP7 FAM111B FAM161A FAM229A FAM43A FAM89B FANCA FAR2 FARSB FBLN1 FBLN2 FBXL7 FBXO17 FBXO5 FBXW4 FCGRT FCHO2 FECH FEN1 FGF19 FGF9 FGFBP3 FGFRL1 FHIP2B FIGN FIGNL2 FLNB FLNC FLRT3 FN3K FNDC5 FOS FOXG1 FOXM1 FOXRED2 FSTL3 FTL FURIN GAA GABARAPL1 GAL GALK1 GALNT7 GAP43 GAS7 GCA GET3 GFPT2 GFY GINS1 GINS2 GINS4 GK5 GLCCI1 GNB4 GNG3 GNG4 GNG7 GNG8 GPATCH4 GPC6 GPM6A GPR137B GREB1 GRIA4 GRK3 GSN GYG1 H1-0 H2AC25 H2AX HACD2 HAT1 HDAC5 HDAC7 HECA HELLS HEPH HERPUD1 HES4 HEYL HIP1R HIRA HIVEP1 HLA-B HLA-E HMGB1 HMGN2 HMMR HNRNPAB HNRNPD HNRNPDL HNRNPM HS6ST2 HSD17B10 HSD17B14 HSPA5 HSPB1 HTRA1 HTRA3 ID1 ID2 ID3 ID4 IER2 IFFO2 IFI27L2 IFITM1 IFT57 IFT81 IGDCC3 IGF2BP2 IGFBP4 IL11RA IL17RC IL17RD INA INPP5F INSR IRS1 IRS2 ISG15 ISLR2 ISOC1 ISOC2 ITGAV ITGB5 ITPK1 JAG1 JAG2 JUN JUNB KCNJ4 KIF11 KIF12 KIF15 KIF18A KIF26A KIF4A KLC4 KLF15 KLF7 KLHL14 KLHL15 KLHL24 KLHL7 LAMA1 LAMA5 LAMP1 LAMP5 LANCL2 LAP3 LBR LCA5 LDHA LEF1 LGALSL LGMN LHFPL6 LHX9 LMAN1 LMNB1 LOXL2 LPAR1 LPCAT3 LPCAT4 LRATD2 LRP2 LRRC4 LRRN1 LSR LTO1 LYN LYPLAL1 LZTS3 MACROD1 MACROH2A1 MAF MAFB MAGEL2 MAN2A2 MAP2 MAP2K3 MAP2K5 MAP6 MAPK15 MAPK8IP1 MAPK8IP2 MARCKSL1 MCM10 MCM2 MCM3 MCM4 MCM5 MCRIP2 MCUB MDFI ME3 MEGF6 MEIS3 MELK METRNL MFHAS1 MGARP MGME1 MICA MLLT11 MMP15 MMP2 MND1 MORN4 MOV10 MRC2 MRPL23 MRPL3 MSANTD7 MTCH2 MTHFD1 MVK MXRA8 MYADM MYB MYBL1 MYBL2 MYL9 MYO18A MYO1C MYO6 NAA16 NAB1 NABP2 NAXE NCAPG NCAPH NCBP1 NCOA1 NDP NDRG2 NEFM NEIL3 NEK6 NELL2 NFKB2 NGFR NID1 NINL NKAIN1 NME1 NME3 NNAT NOVA2 NPM3 NQO1 NR2F2 NRARP NRBP2 NRCAM NRM NRN1 NRTN NUAK2 NUDT10 NUP50 NYNRIN OCEL1 OIP5 OLA1 OLFM3 ONECUT2 OPCML ORAI3 ORC1 OSTF1 OTULIN OTX2 OXCT1 P4HA1 PACSIN3 PAFAH1B3 PAICS PALD1 PALM PAQR4 PAQR6 PBK PBX3 PCDH18 PCNA PCSK4 PDCD4 PDK3 PDLIM5 PDPN PEA15 PEG10 PEPD PER1 PERP PFAS PFN2 PGAM2 PGD PGGHG PGM1 PHLDA3 PIDD1 PIGW PIK3R3 PKIA PKMYT1 PLAG1 PLCB4 PLCD3 PLCH1 PLEKHA4 PLEKHG4B PLEKHG5 PLEKHH1 PLEKHM3 PLK4 PLOD1 PLOD2 PLP1 PLS3 PLXND1 PMEL PNMA2 PNMA3 PNPLA6 POFUT2 POGLUT3 POMC POU3F1 POU4F2 PPP1CC PPP1R10 PPP1R14B PPP1R15A PPP2R3B PPP4R1 PRKCZ PRPH PRPS2 PRPSAP1 PRSS23 PRTFDC1 PRTG PSME3 PTH2 PTMA PTN PTP4A3 PTPN9 PTPRM PTPRU PUS7 PWWP2B PXMP2 PYGL QRICH2 QTRT1 RAB11FIP1 RAB26 RAD51 RAD54L RAP1GDS1 RARRES2 RASD1 RASSF7 RBBP8 RBM24 RBM3 RBP1 RCAN2 RCN2 RCN3 RDH10 RECQL4 RFC2 RFC3 RFLNB RHBDL1 RHBDL3 RHOB RHOU RHPN1 RIPK2 RMI1 RMI2 RND2 RNF157 RNF208 RNF34 RORB RPRM RRAS RRM2 RRM2B RTN2 S100A4 S100A6 SAAL1 SALL1 SAMD11 SATB1 SCARF2 SCD5 SCG3 SCNN1D SCRN2 SCUBE3 SDC1 SDF2L1 SEC24D SEL1L3 SELENOW SEMA3A SEMA3F SEMA6B SERPINB6 SERPINF1 SERTAD1 SERTAD3 SFRP1 SFRP2 SH3D19 SHC2 SHISA2 SKA1 SKA3 SKP2 SLC16A14 SLC1A3 SLC1A5 SLC22A17 SLC25A17 SLC25A42 SLC25A6 SLC29A2 SLC2A3 SLC30A1 SLC35F1 SLC38A4 SLC4A7 SLF2 SLIT1 SLIT2 SMC2 SMIM10L2A SMIM14 SMOX SNRNP25 SNRPB SNRPG SOCS3 SOX3 SOX8 SP8 SPC24 SPC25 SPDL1 SPHK1 SPINT2 SPPL2A SPTY2D1 SRBD1 SRD5A1 SRSF1 SRSF2 ST6GAL2 ST6GALNAC3 ST8SIA2 STAG1 STARD10 STARD3 STK32C STMN1 STMN2 STMN3 STMN4 STON1 STRA6 STRADB STRIP2 SUCO SULF1 SUV39H2 SVIL SYNCRIP SYNGR1 SYT4 TAF5 TARBP1 TATDN2 TBC1D9 TBX2 TCF19 TCN2 TCTA TEAD3 TEDC2 TEKT2 TENM3 TEX261 TFDP1 TH THAP10 THBS1 THRB TIPARP TK1 TLCD3B TLE1 TMEM178A TMEM256 TMEM37 TMEM42 TMEM43 TMEM50B TMEM91 TMEM97 TMPO TMSB15A TMSB4X TNFRSF10B TNFRSF1B TNFRSF25 TNIK TNIP1 TNK2 TOB1 TOPBP1 TPBG TPGS2 TPM1 TPM2 TPRN TRAIP TRIM45 TRIM71 TRIP13 TRMT61B TSC22D3 TSPAN18 TSPO TSPYL2 TSPYL5 TTK TUBB2A TUBB2B TUBB4A TXNIP TYMS TYW3 UBALD1 UBE2N UBP1 UBR7 UBTF UFL1 UHRF1 UQCRQ UTP4 UTRN VKORC1L1 VLDLR VPS29 VRK2 WDR27 WDR76 WFDC2 WFIKKN1 WFS1 WHRN WNK2 WNT5A WNT5B WSCD2 WWC2 YIPF2 YJEFN3 YPEL3 YWHAB ZBED3 ZBTB41 ZC3H12C ZCCHC18 ZCCHC7 ZDHHC16 ZDHHC6 ZHX2 ZIC2 ZIC5 ZMAT3 ZMPSTE24 ZMYM4 ZNF329 ZNF385A ZNF408 ZNF423 ZNF503 ZNF516 ZNF536 ZNF589 ZNF593OS ZNF703 ZNRF3 ZSCAN18 ZWILCH ZWINT
